Paper: PMC8565212
Gene lists read by software from the paper's tables and supplementary files (Rummagene). Names were converted to human gene symbols, whatever the organism studied; row order is not kept.

Column: FSN3-9-6213.nxml--Gene_symbol
Caption: In total, 42,**3**  Differentially expressed proteins between HV and LV groups in the mammary tissue on Day 1 of lactationISCUCLPXFKBP4TFRCCTPS2CTPS1PFASFASNAGKMVKACACAHMGCS1SCDLCLAT1MVDACSL3PPP3CCATP2C2PAPSS1SLC34A2LDHDHSPA14SLC1A5ND1ND3ACLYGALNT1AQP3ASNSASPNFMODCTSVCRYABCFDFTH1FTLSOD3AS‐AITIH5CD109METTL9LAMA4ANXA8THBS1TPM4LAMB2
Genes (45): CD109, ACACA, ITIH5, ACLY, LCLAT1, SOD3, MVD, TPM4, PAPSS1, METTL9, CLPX, LAMA4, CFD, ACSL3, ISCU, ASNS, MT-ND3, SLC1A5, MT-ND1, PFAS, CTPS2, CTPS1, CRYAB, LDHD, LAMB2, PPP3CC, FTH1, MVK, ASPN, ATP2C2, AGK, FTL, FASN, GALNT1, TFRC, FMOD, HMGCS1, SCD, THBS1, HSPA14, FKBP4, AQP3, ANXA8, CTSV, SLC34A2
